Paper: PMC10268626
Gene lists read by software from the paper's tables and supplementary files (Rummagene). Names were converted to human gene symbols, whatever the organism studied; row order is not kept.

Column: ao2c06629.nxml--code
Caption: indiscriminately prepared. The factor coding and layout of the experimental design are illustrated in **Table 2**  Layout of Experimental Design and the Observed ResponsesaF1F2F3F4F5F6F7F8F9F10F11F12F13F14F15
Genes (10): F5, F7, F9, F10, ATP5PF, F2, F8, F3, F11, F12
